Paper: PMC11646502
Gene lists read by software from the paper's tables and supplementary files (Rummagene). Names were converted to human gene symbols, whatever the organism studied; row order is not kept.

Column: JAH3-13-e035754-s001.pdf-6-Unnamed_0
Genes (6): CCL2, IL10, HMOX1, CRP, IL4, IL6

Column: JAH3-13-e035754-s001.pdf-8-Placental
Genes (5): IL10, CCL2, CRP, IL6, IL4
